Paper: PMC7870842
Gene lists read by software from the paper's tables and supplementary files (Rummagene). Names were converted to human gene symbols, whatever the organism studied; row order is not kept.

Column: 41598_2021_Article_82976.nxml--OS_name
Caption: the LASSO algorithm was employed for specific OS gene range shrinkage (Fig. 6B,C), and **1**  Eleven prognosis-associated OS genes with GC in the TCGA dataset were identified by LASSO analysisHRSERPINE1CTLA4HBBF5AGTKITGPX3GAD1CYP19A1BBC3NOX4
Genes (12): GPX3, HBB, NOX4, HR, F5, CTLA4, KIT, CYP19A1, GAD1, AGT, SERPINE1, BBC3

Column: 41598_2021_82976_MOESM1_ESM.docx-0-Gene_Symbol
Caption: clinical information downloaded from TCGA database (https://portal.gdc.cancer.gov/) on May 3, 2020. To identify DEOSGs, **1**  Supplementary Information 1
Genes (252): BCL2A1, CAMK4, DUOX1, SORD, PYCR1, GRM1, POU5F1, HSPG2, TNFRSF11B, TARS2, SLC8A1, ITGB3, SCN4B, LYRM4, ACO2, ADSL, MUC1, ISG15, EPHA4, CAPN2, GLT8D1, DMPK, ACTN4, GPX8, GRIN1, TLR5, SFTPB, IL12B, MAPK8IP1, CX3CR1, MAP3K1, IGF2BP2, PDGFB, FANCD2, ACACA, RPTOR, SLC40A1, KIAA0319L, FAM120A, ALDH3A2, ADRB3, ATP5PD, ACTG1, LANCL1, KCNT1, FIG4, UBE2D2, CXCR1, SIRT6, FAAH, NOD2, TOP1, HPRT1, LCAT, CCR7, RTN4, AREG, NEK1, PYCR2, CYB5A, VDR, GLA, GAA, UCN2, SET, IL1RAPL2, UTRN, MTTP, AURKA, DYNC1H1, PIK3C3, TCF7L2, GDF15, PKP2, ASPA, ARNT, HAMP, UCN, CD274, OTC, FOXJ1, SIAH1, CD38, MECOM, RAG2, TNIP1, SDC1, BMP4, NEFL, CDC25C, TTPA, PHYH, ROCK1, TAT, SFXN4, YBX1, MTA1, MMP8, MT-CO3, GPX5, ESR2, FYN, CUL1, AVP, BBC3, GIGYF2, PTPRC, VTN, UBQLN4, CACNA2D1, CD28, SELENOP, EIF2AK4, LIN28B, DYRK1A, HDAC9, PEX5, C5AR1, CYP20A1, RARA, MRPS34, H3C14, FRZB, EEF2, MAPK12, BSG, PGAM5, HPX, CFAP410, CHCHD2, SELENOT, SLC4A1, NOSIP, IFNAR1, CD46, MMD, HAO1, CACNA1A, SMPD1, PLD1, BRAF, CYP19A1, TEK, BACH2, ZFAND1, TLR7, VNN1, FCGR3A, ABCG2, RYR3, HPSE, AQP1, MRAP, RBP4, FABP1, C3, CXCL2, NCF4, SORCS2, IKBKG, CYP21A2, ATG5, PIK3R2, HRH2, YAP1, PRDM10, MAP3K11, SLC7A11, NDUFA13, CYP4F2, FADD, TALDO1, MGMT, SORL1, PPP5C, IL16, VEGFC, ALDH3B1, CLIC1, OSM, CPQ, BCR, CCR5, PRKCG, ADH1A, VIPR1, BGLAP, GADD45G, DNM2, PFKM, TPPP3, ADAM10, VASP, TACO1, PDE4A, HK1, PEPD, LBR, FMO4, DUSP19, ITGA2, KCNE2, FH, KLRK1, GADD45B, DHFR, IL6R, ENC1, SLC7A1, SPARC, SUMO1, NFU1, KL, FIS1, DNAJC13, ACAD8, TNFSF4, HDAC2, IL11, OXTR, TLR8, ANXA11, SLC25A1, SELENOK, TNFRSF10A, MKI67, CANX, C5, TLR6, MAPK13, CIITA, AQP4, FECH, PTPA, CCL11, MUC5AC, CUL3, DGKQ, TFEB, PKD1, CDKN2B, NEDD8, CXCL16, MAPKAPK5, TP53INP1, ENDOG, KIT, CAMKK2, ABCC3, JAZF1, IL33, WRN

Column: 41598_2021_82976_MOESM1_ESM.docx-0-Gene_Symbol_1
Caption: clinical information downloaded from TCGA database (https://portal.gdc.cancer.gov/) on May 3, 2020. To identify DEOSGs, **1**  Supplementary Information 1
Genes (268): PIK3C2A, VCL, CFI, MICB, BCL2L11, MMP7, JUNB, TYRP1, CHEK1, RNASE3, ZC3H12A, PPIG, PDK1, VPS13C, ODC1, ITIH4, XRCC5, DIABLO, ATR, C4A, DECR1, KRT18, SNCB, JAK1, SCGB1A1, NDUFA1, MAP3K7, MYD88, EPHX2, NME1, GYG1, GZMB, RAB5A, NDUFA10, DDAH1, MLYCD, VKORC1L1, RRM2B, ANGPT2, FMR1, PEX11B, NDUFA9, GRIN2A, PPARD, SFTPD, PPOX, PTGIS, PPP3CA, FTH1, HNF1A, HRH1, F5, HSPA14, PLCB1, PPIA, NR1H4, PDGFRB, RHOD, TPK1, CYP3A5, CTSG, ELAVL1, TIMP2, STK4, GLE1, PRKD2, FOXM1, EZH2, SOCS1, HNF4A, DEPDC5, GSTM5, ERCC8, COA8, LPA, ERO1A, PKM, GP1BA, CCNB1, MCU, BLOC1S1, HLA-A, PSIP1, SUMO2, GADD45A, SPR, SELL, MMP14, CXCL9, SREBF1, MME, TGFA, IRF5, NQO2, NDUFS7, TPI1, B2M, UNG, ERBB2, BCL6, SERPINF1, MDH2, FGF7, NTF4, NR2C2, SOX2, PGK1, UBQLN2, CHGA, TPT1, CD86, TPM1, AR, GLS, HYOU1, ACOX2, CR1, VAPB, PTPN3, UNC13A, SLC2A4, PDIA3, UBC, RUNX2, CCK, UBQLN1, NDUFS6, SCARA3, IL3, ALOX15, LAMP1, PRKCZ, LCK, MYLK, MUTYH, SLC25A27, HK2, CSK, DNAH8, NOSTRIN, PNKP, ALOX12, H2BC21, GSN, NES, RAD51, TACR1, CD34, CD55, CD69, TRPV4, IGF2BP1, CDH5, CYP11A1, MDH1, CCNF, PDLIM4, RORA, PIGA, RCAN1, ASL, HERPUD1, CDK4, NRAS, CASP4, XRCC6, SLC18A2, TAF15, PTX3, INSR, DSP, TBK1, CYP2C8, GAL, TNFSF11, IL23A, MAPK7, HSPA6, PML, MT-ND6, NEIL1, AHR, SENP3, BAG3, CAPN3, ATXN1, RETN, GH1, TRPA1, PLAUR, CTTN, TNFRSF10B, IL2RA, FMO2, SULT1A3, LPL, HBEGF, STK24, BACH1, CYC1, FKBP5, PF4, TP73, TMEM161A, LRPPRC, DDC, STIP1, LGALS1, BDKRB2, SCARB1, SLC19A3, CFH, XRCC1, SLC11A2, GFER, APC, DYSF, STAT4, ADRB1, CDH2, ABCC2, GLO1, F8, EDNRB, CDK6, RPA1, FOXO4, DES, COX15, MSH2, BLK, CAMK2G, DNAJB1, VHL, ABCA1, SCP2, MYH6, NR1H2, SERPINH1, SMAD2, DAXX, LGALS3, PYGM, FCGR2B, GLS2, SCO2, CHMP2B, BRCA2, IL2RB, MSR1, ABCC8, NCAM1, GSTM4, FTL, AGRN, AOX1, CYP17A1, MSN, TRAF2, NDRG1, AKAP9, EPX, CALB2, PRPH, FASN, MSRB3, PLG, FKBP1B

Column: 41598_2021_82976_MOESM1_ESM.docx-0-Gene_Symbol_2
Caption: clinical information downloaded from TCGA database (https://portal.gdc.cancer.gov/) on May 3, 2020. To identify DEOSGs, **1**  Supplementary Information 1
Genes (267): EIF4EBP1, SETD2, SGK1, E2F1, APOB, KLF4, PLA2G2A, GLUD1, GJA1, LCN2, OXA1L, SIL1, ABCC1, TJP1, NTS, PCNA, SESN1, RNF112, EIF2B3, TNFAIP3, MBP, IGF2, ANGPT1, PKLR, EPAS1, TYMP, MT3, SLC1A1, PIK3CB, GCLM, NDUFB9, TGM2, HMGCR, STK39, NRG1, NOL3, ADPRS, NLRP3, DRD1, TYK2, SMAD4, CFLAR, CPOX, RELA, CSF2, PDGFRL, KIF1B, CHKA, GRM5, NDUFS2, NAMPT, LPO, PENK, MMP3, CASP2, LTA, PLCG1, CYP27A1, FCGR3B, MAP2K7, HGF, DNASE1, DDAH2, CDH1, HSD17B10, PDCD1, TSC1, ADCY10, IRAK1, RB1, KCNE1, FDXR, CFTR, ADA, CCL4, ITGAL, ADAM17, PDIA2, CXCL10, RPS6KB1, PEX12, SMARCA4, NTRK2, ARG2, FGF1, AIF1, MCL1, KLF2, FOXP3, RPS6KA5, NDUFA6, ACE2, CAMP, CXCR4, CR2, BRF2, IGF1R, GRIA1, PTPN1, SLPI, QDPR, NDUFS1, GRN, KCNMA1, CCN2, HBA1, BAD, IL5, HSPB2, AHSP, CALM2, NRF1, PLAT, MTFMT, ATXN3, GSS, IKBKB, MT-ND4, STK11, GRB2, APAF1, PTS, CTSB, GHRL, GRIN2B, HLA-B, ABCB1, ACSL4, EP300, MAPK11, ELN, KRT8, CNTF, SOCS3, TBP, STUB1, OPRD1, ALAD, NTRK1, SYP, CD4, BMP2, MMP13, CALB1, CD79A, EDNRA, MATR3, ALDH9A1, CHCHD10, DRD4, OPTN, NTF3, COX6B1, PFN1, KCNQ1, PSEN2, S100A9, CXCL1, IFNB1, FKRP, MFN2, NGFR, C4B, PLA2G4A, CDKN1B, ECE1, HSP90AB1, NDUFS8, PECAM1, TLR3, THBS1, MRPL44, CST3, PPP1R15A, EPRS1, IL15, DYNLL1, ITGB2, BTD, VIM, DLG4, SETX, IRS1, FMO1, ATF2, IFNA1, AKT2, LYN, MT-ND3, MBL2, BECN1, ALDH3A1, SRXN1, IRF1, H2AX, ACTN2, SLC17A5, MTR, ACTA1, CCNA2, PDYN, GAD1, CBS, GAP43, ANK2, CDK1, CD80, GSTA2, CYP2B6, FLT1, RXRA, SDHAF2, HMGCL, ALDH1A1, ISCU, HDAC1, CCR6, CYP2A6, DSPP, TIA1, ANXA2, CXCR3, SRF, CHUK, DHCR24, PRKAB1, PVALB, TUBA1B, CLEC4A, TLR9, FCGR2A, MAP2K6, SLC6A2, ATF3, MRPS14, DRD3, ENO2, LONP1, STK25, EIF2AK1, NTHL1, SCO1, RAF1, ELK1, NAT2, GFM2, ERBB4, EIF2B4, CCS, DMD, TNFSF10, CEBPB, LTF, BIRC5, TRIM21, XIAP, IDO1, NLRP1, TRAP1, UCP1, COQ2, KCNJ2, ADAMTS13, ACTB, EIF4G1, MYO9A, HSPA1B

Column: 41598_2021_82976_MOESM1_ESM.docx-0-Gene_Symbol_3
Caption: clinical information downloaded from TCGA database (https://portal.gdc.cancer.gov/) on May 3, 2020. To identify DEOSGs, **1**  Supplementary Information 1
Genes (271): NGB, DLST, TRMT10C, NR4A2, PLAU, CTSD, ELANE, ADORA2A, A2M, DRD5, CYP11B2, CRAT, HLA-DRA, OPA1, H6PD, SST, PRKCD, TIMP1, RAC2, UCHL1, OSER1, PRODH, REST, IL18, TFRC, COL2A1, PRKG1, ECHS1, FXN, HTR1A, CCL3, IL17A, ITGB1, NFE2L1, UGT1A1, KRAS, H2AC18, TREM2, PGD, ERN1, TGFB3, TGFBR1, IL1RN, CACNA1S, MAP2K3, SNTA1, CRYAA, HSPA9, MIF, CD44, NOTCH1, TECRL, FMO3, HNRNPA1, CALR, ADRB2, ADM, PNPT1, EIF4E, CD36, UCP2, NPM1, OSGIN2, KCNJ5, PTPN11, MT-ND5, SMAD3, OGDH, HMOX2, PLA2G6, IREB2, EPHX1, CDKN2A, PRDX4, GNAS, SDHAF1, SLC25A3, CXCL12, GPT, DAPK1, MET, TRPV1, NDUFAF2, GLUL, TXNIP, TF, CSF3, KRIT1, DNMT1, BCL2L1, FN1, TOR1A, ENO1, GPX2, G3BP1, MTRFR, PTK2, SYK, GLRX, KCNH2, SNCAIP, STAT1, GSTO1, S100B, SLC5A7, ITGAM, DBH, CASP7, EHHADH, PIK3R1, ALOX5, GPX7, GSTO2, MT-ND2, HTR3A, EEF1A1, MYC, ATP13A2, CALM3, MAP2, FASLG, ENG, CARS2, PTPN22, HFE, BAK1, NFKBIA, SLC18A3, PPIF, SDHC, EGR1, POMC, GLUD2, CNR1, AOC3, TSPO, ATXN2, SIGMAR1, NDUFV2, CDC42, SGCB, ETS1, CYP2C9, TGFB2, ACP1, CRHR1, GSK3B, GSTA4, PRKCB, NEFH, SUOX, TNFRSF1B, SESN2, LAMP2, IAPP, IGF2R, PAH, TXNRD2, NAGS, MT-CO2, F3, CDK2, SERPINA1, TFAM, GSTM3, ADH1C, GCLC, GSTM2, NPPA, CDK5, DCTN1, EPHA3, SCN2A, CACNB4, BRCA1, IL1R1, PRKCA, REN, TREX1, AKR1B1, HLA-DRB1, PLA2G7, CREBBP, TPH1, MECP2, TGFBR2, IDH1, CCL5, PTK2B, OXR1, MAPKAPK3, BCHE, CPT1B, PON3, FGF2, GCDH, GSTA1, MGST1, AKR1A1, ITPR1, POR, HSD17B4, HSP90B1, ACHE, CASP1, TUFM, DUSP1, SIRT3, CSF1, DAO, DLD, CD40LG, PTGS1, AGTR1, ADH5, ACO1, PRKD1, GPX4, NCF1, SLC1A2, HTT, VDAC1, PTEN, CYP2C19, NR3C2, VARS2, UCP3, GLRX2, OXT, APOH, TTN, MAP2K1, S100A8, MRPS16, NPPB, P4HB, SIRT2, CS, CYB5R3, TSC2, BACE1, ERCC6, MMP1, TSFM, CD40, DNM1L, AMPD1, CHKB, SERPINA3, EIF2AK2, TAC1, MRPS22, IL4, FUS, OPRM1, UBE2L3, SLC25A13, MTHFR, MAP2K4, IDH2, JAK2, PXN, ANG, VIP, ATP2A2, HCRT, FGFR1, SCN4A, TTR, ADCYAP1, HTR2C

Column: 41598_2021_82976_MOESM1_ESM.docx-0-Gene_Symbol_4
Caption: clinical information downloaded from TCGA database (https://portal.gdc.cancer.gov/) on May 3, 2020. To identify DEOSGs, **1**  Supplementary Information 1
Genes (276): F2, MSRA, MAPK10, ALB, PPARA, SOD1, NDUFB8, NOX1, NOS2, XBP1, PARK7, TGFB1, C1QBP, NOS1, HSP90AA1, PRDX5, SELE, GSTM1, PRDX1, PSEN1, PDHA1, HADHA, CYGB, ACADS, LDLR, LOX, SP1, MAPT, GSTT1, TP53, FOS, HMGB1, ATP5F1A, NR3C1, CTNNB1, HSPA5, EIF2S1, ACAD9, NGF, SDHD, CYP1A2, HTRA2, JUN, C9orf72, FOXO3, MMP9, ETFA, RAC1, SDHA, CYBA, SLC1A3, MTO1, PTGS2, AGT, SCN5A, TLR4, HIF1A, ELAC2, AGER, THBD, VCAM1, SHC1, NFKB1, RYR1, CYP1A1, CHAT, TERT, IL6, NUDT1, LMNA, ETFB, HBG2, POLG, IL10, APOA1, IL2, PON2, MSRB2, PRDX2, TYR, TLR2, CRP, TH, G6PD, GPX3, FAS, CALM1, PON1, NDUFA12, NPY, HTR2A, APEX1, GGT1, MAOB, CLU, CAV1, GPX1, PC, SRC, APOE, TNF, EDN1, SLC6A4, MYH7, TNFRSF1A, CASQ2, MAPK3, PRL, VEGFA, EPO, SELENON, SLC25A4, CTLA4, MT-CYB, TRDN, TXN, GAPDH, CASP9, PRDX6, XDH, LRRK2, GDNF, MB, RYR2, PRKAA1, BLVRB, TPO, SNCA, AARS2, CAV3, SDHB, GBA1, MTOR, CYP3A4, KNG1, CCND1, ESR1, MAP3K5, HSPB1, CPT2, ACADVL, CRYAB, NOX4, ASS1, BDNF, IL1B, MAPK9, SOD3, PARP1, ABL1, OSGIN1, AIFM1, TXNRD1, MPO, ICAM1, SIRT1, FOXO1, HSPA4, ADIPOQ, VWF, CASP3, ACE, CP, HMOX1, NOS3, CREB1, HSPD1, TXN2, CYBB, CYP2D6, MDM2, CASP8, HSPA8, ALDH2, STAT3, CRH, MAPK14, NOS1AP, SLC22A5, MT-CO1, MSRB1, ABCD1, NDUFS4, MAOA, HSPA1A, CYP2E1, PRNP, CDKN1A, HP, AKT1, TRPM2, IFNG, MAPK8, LEP, OXSR1, SQSTM1, PRKAA2, PRDX3, SLC6A3, APP, CACNA1C, GSR, HSF1, HADH, SLC25A20, OLR1, VCP, PDE5A, EGFR, ETFDH, CDKN3, GSTP1, COX5A, FARS2, SPP1, MAPK1, RPS27A, IGF1, ATF4, CYCS, PIK3CG, SLC2A1, ANXA5, PPARGC1A, BAX, CAT, ACADL, RHOA, CALCA, SELP, HADHB, MT-ND1, NCF2, KDR, TARDBP, EGF, GFM1, MAPKAPK2, MT-ATP6, ATM, CPT1A, HBB, DRD2, HRAS, OGG1, ARG1, IL13, GCH1, ACADM, PRKN, ATF6, EIF2AK3, NFE2L2, PIK3CA, MMP2, SNAP25, BCL2, NDUFS3, NDUFV1, IL1A, CYP1B1, DDIT3, PPARG, NQO1, KEAP1, SOD2, COMT, GFAP, PINK1, GTPBP3, SERPINE1, CCL2, CXCL8, BMP6, ACOX1, INS
